Paper: PMC9462793
Source: Rummagene, which extracts columns of genes from supplementary tables. Genes are given as human symbols even where the study used another organism, and not in the table's order.

Column: pone.0273434.s001.xlsx-Heavy_metals_content-sampling_number; pone.0273434.s001.xlsx-Ecological_risk-sampling_number; pone.0273434.s001.xlsx-HI-ID; pone.0273434.s001.xlsx-CR-ID
Caption: (XLSX)  Click here for additional data file
Genes (19): HTR1E, RPS28, RPS25, RPS13, PSMD1, RPS18, RPS5, RPS19, RPS24, RPS23, RPS17, RPS27, FAU, RPS16, RPS29, RPS20, RPS21, RPS15, RPS26
